Paper: PMC3735846
Gene lists read by software from the paper's tables and supplementary files (Rummagene). Names were converted to human gene symbols, whatever the organism studied; row order is not kept.

Column: v1.xml-Table_1-PRR
Genes (7): AIM2, DDX3X, DDX60, DHX36, DHX9, IFIH1, TLR9

Column: v1.xml-Table_1-Location
Genes (6): DDX41, IFI16, RIGI, STING1, TLR3, ZBP1
